Paper: PMC4544034 (part 4 of 4)
Gene lists read by software from the paper's tables and supplementary files (Rummagene). Names were converted to human gene symbols, whatever the organism studied; row order is not kept.

Column: srep13413-s1.xls-Table_S2-Unnamed_19
Caption: Supplementary Tables S1-S5
Genes (278): UBE2J2 TREX2 THG1L SIM2 RDH10 TRPV6 AP5M1 SRRM4 ZNF445 MRPL33 ZNF180 TTC19 PPP2CA RRP15 MNS1 TRRAP TCF7L2 PRPH MSRB1 PPM1J NKX6-1 SH2D2A THEMIS CMBL SMPD4 LPXN ZNF610 IFT22 PRCD ZNF30 RAET1G OR4N5 WNT10B ESPN ZNF594 PAN3 ZNF449 INHBC LOXL2 SLC27A1 CAVIN2 SFMBT1 WDR36 TANK PDE6B OR51Q1 KRT79 ZNF195 OR8J3 SAMD5 SFXN5 SLC2A12 ZNF556 SPDEF NUDT21 RRP9 PHF10 MGMT SEC22A ZFPL1 TACSTD2 PCDHA10 KIF18B ZBTB48 SORCS2 NARS2 VTI1A PAPPA SFN RASA3 RGPD3 TRIM17 HIP1R TMEM216 LAT2 NDUFA7 PSKH2 FGL1 TSR2 ZNF358 HJURP ZC3H12D H3C7 PDZD4 SUSD2 THAP9 SHROOM4 UGT2B11 NOAZFP ZBTB7B DNAH2 VGLL3 PARP6 SH2B3 F13B SPMIP9 UBTD2 SLCO4C1 ZNF763 ZYG11B TMX3 STAT5A ZNF354B TAF10 PIK3CD ZNF569 C14orf39 SYNGAP1 USH1C SEC24B PXMP2 GYG2 RGS8 LARP4 TSPAN13 PRUNE2 ZNF677 SH3GLB1 NWD1 PIKFYVE SYNDIG1L CYP3A43 VPS33B MAP4K3 ICE2 ZNF467 TMEM9 PRNP PCCA SH2D5 TUFM MAGEA12 MNDA LEFTY1 XPR1 RPS20 S100A11 PKMYT1 RASGEF1B IL23R TAB2 ZCCHC7 TOMM20 OR5D18 SALL2 YWHAE TSEN2 ZNF106 UHMK1 HLA-DOB KCNJ10 ZNF17 RPS15 ST7 POU3F2 PTGS2 RNF111 DNASE2B WWC1 LRP2 SLC35F3 SCARB1 ZNF846 SHISA2 NDUFA8 MAP7D3 WDR73 DHDDS ZNF222 CHST13 NYAP2 SEC31B GET1 PPFIA1 LTA4H PIK3CA SIN3A RNF112 RAD54L2 ZMIZ2 ZNF664 ZSWIM1 TMEM139 TBX22 PRAG1 SWAP70 ZNF334 ZC3H3 NIT2 WDR76 KDM3A PCDH11Y USP11 SMARCC1 HRH2 NCCRP1 SKA2 KCNK7 SLC16A4 TSPYL2 NAA25 SPRR2G GYPA QPCTL UBR4 MIA2 MEIG1 RUFY2 PXK SLC44A4 CIMIP5 TMEM233 RFX3 CXorf66 UBR5 UBA52 ZBTB25 CFAP144 ZNF57 ZNF544 UQCRB GFRA2 PYGL TMPRSS11A SRSF5 LDHD DYNC2I1 SEMA3F WIZ HCK ZNF41 UNC79 TOP3A TFDP3 PPIL6 RAD51B LRRK2 PLEKHO1 TTLL12 TMPRSS11D RFT1 STRN3 YDJC UBE2E3 SMOC2 USP35 PDE8B DYRK1B POU2AF1 TBC1D24 GATB KRT31 UXT PNPT1 TRPC4AP PSIP1 FUT4 TECRL RASAL3 PSMA8 PCDH20 TNFRSF1B SLC8A1 TRPC3 TUBGCP3 MORN4 LOC391322 LRFN2 LCN15 SEMG2 RBM27 HRC RIBC1 NAIP PTK2 SNX29 SUCLG2 UHRF1

Column: srep13413-s1.xls-Table_S2-Unnamed_20
Caption: Supplementary Tables S1-S5
Genes (240): PPIG TCHHL1 SET RNF6 SP2 KCNIP2 SELENOO LRP1 SOX15 SPA17 XPO4 SSU72 WDFY1 WNT9B SOX30 KCNJ1 NDUFB11 ST7L SCAF11 TFB1M NXPH4 POU2F2 ZNF578 TAF5L SKAP1 GALNT2 PTPRC SOST PTAR1 LRIT2 RPS19 OR5H1 MAPK1 WFDC5 ZFYVE1 TTLL5 SH3BP5 TSSK3 ZNF257 WWOX OR4S2 TMEM67 UGT2B28 SRRM3 SUN1 MSR1 RDH5 PRPF4 ZNF197 HMMR USP31 TRIML1 VAV3 KRT32 YIPF2 SLC4A8 WIF1 MORN3 KRT20 OR52A1 ZNF605 PRKCQ CRYBB3 SLC25A38 POLR2B VPS72 RDM1 ZNF525 STYK1 H3C8 UBA2 TBC1D10C MTNR1A HOXC10 TRIM50 SIGIRR PRAME CIDEB TRIM23 MMAA TESK2 ZNF347 UPF3B GRID1 VTCN1 SCN8A UQCRHL TULP4 TXLNG SLC30A4 MRPS14 SLC39A2 NCKAP1L PTBP2 PRPF3 CRACR2A RGS16 ZNF697 ZNF839 ZNF34 LCN6 RRAGD OMA1 ZDHHC1 LAMTOR5 SERPINI1 RHBG NCF2 TEAD1 SLC68A1 SH3GL1 WDR24 TNFAIP3 TK2 C3orf22 PIBF1 KL TNN ZFP3 ELMOD3 KIF2C TTLL3 ZNF419 CFAP299 UBE2S RASGRP4 KIAA0586 PBLD XG MRPS6 TRAT1 PHYHIPL PCLO SH3BGRL HSH2D TRMT5 ZNF296 TMPRSS11F CIBAR2 TPRG1 HSPB3 ZNF713 CYP2C18 SMARCA2 RUNDC3A RNF114 ZNF609 SPDYA PTEN WDR3 TSPAN12 SEC23IP TBC1D13 PIGX NLRX1 SYT13 HTR6 PPP1R3G WDR18 SPATA2 RNASE7 INS-IGF2 TSGA10IP CIROZ GALNT4 ZMAT3 PREX2 NAAA RLBP1 SMARCAD1 ZMAT1 PLA2G5 WDR6 PFKFB2 RSF1 ZNF416 CYP3A4 ZNF573 PLEKHB1 ZNF283 MAGEA1 THSD1 LMO7 NAPEPLD SUDS3 RIPPLY1 TMEM184C RPE65 TOMM40 ZDHHC2 SP3 PCDH18 HDX NDUFA9 SMARCC2 RAB9B PRODH2 PTPRCAP FBP1 KLK8 SLA2 PPP1R12C SLC22A24 RC3H2 PTCH2 ENO3 TBX6 ZGLP1 TRIM27 LYL1 RASL10B ZNF778 RHOQ SPAG8 UFSP2 ORC3 POLR1H DNAH3 HK3 WDR20 RHOD RPS23 SCUBE3 TNFSF13B USP4 TRAPPC4 LY86 NIPAL4 TACO1 SERPING1 NOM1 UMPS WRN FMO3 STAG1 SLC12A8 SNRPB2 SRCIN1 TNFRSF11B PCDHAC1

Column: srep13413-s1.xls-Table_S2-Unnamed_21
Caption: Supplementary Tables S1-S5
Genes (209): SLC22A2 UGGT2 SLC25A10 SLC24A2 NEK5 SMAD5 MAGEA2 TFAP2A VENTX TMCC1 SPOCK3 SPEF1 ZSCAN18 HSD17B14 EPB42 RAB3GAP2 SESN3 SYS1 ZNF618 RAB23 WNT8B HELQ USP49 PKHD1 ZNF652 SMCO1 ZBTB26 KCNK13 TMEM147 RUNX3 SNAP91 SLC25A29 ZKSCAN3 RARS1 TBC1D3 FEM1A MAGEB3 SMG6 UQCRH SF3A3 TCHH CFAP70 KIFC1 HAL SAMD8 ZNF606 VCPIP1 SLC25A27 ATP23 THY1 PNCK MSS51 S100A14 SETD7 OR5H2 SLC4A1 FMO5 GPA33 SPATA17 PAX9 SNRNP40 SVOPL SHE IGLON5 SLC25A45 ZNF747 RNF125 TACC3 MCAM IFI30 PDE2A RTKN XAB2 OTOP3 TXLNA CYP2C8 RPS24 ORC4 STEAP3 NMRK2 YJEFN3 NXPE2 STAT4 ZNF224 PPP4R3A TMEM120A TATDN2 WBP11 NPY MMACHC YIPF1 VGLL4 S100A5 TIAM1 PEX7 P2RX7 MICB NEMP1 UNC119 OR51I1 SLMAP UBE4B WNT3A TCTN1 UTP14A G6PC1 TMEM41B TMC8 MYO3B NUP107 KIF4A SLC7A14 PCGF5 CRYL1 SLC2A4RG RAD21 PIK3R4 PTPN7 NWD2 TSHZ2 ULBP3 CPQ NLRC4 CFAP90 ZNF300 SULT2B1 ZNF383 ZNF385A ZNF217 ZNF521 RBM5 STX17 CYP27A1 STX8 SUPT16H SMCR8 SLC38A1 RPS9 ZFP69B SSTR5 DNAH9 TIGD7 RIN3 SLURP1 ZBTB1 KRT33A KRT80 ZNF473 NPHP3 NDUFB7 RTN4IP1 ZBTB39 HOXD10 RGS13 F12 GRIK4 TMEM101 SPIN1 TAS2R39 SERTAD4 NDUFAB1 ZCWPW1 TOX3 PPP1R14A ZNF582 TXNL4A PTMS LRRC66 PPAT PRDM7 ICE1 UBASH3A ZNF565 FKBP6 PPP2R5E TOE1 WIPI2 ZNF678 VMA21 SAG ST3GAL6 TAF9B ZNRF3 UBE2R2 RO60 PRDM10 TRIP4 PUM2 TRIML2 MTHFS VWDE SAR1A H3C11 PDE6D SORBS2 ONECUT1 TMEM102 PRPH2 VEGFB IRF4 ZNF577 ZNF717 PNMA6A OR5K3 LRRC36 NFAM1 TMEM87B VARS1 OPRK1

Column: srep13413-s1.xls-Table_S2-Unnamed_22
Caption: Supplementary Tables S1-S5
Genes (198): ADGB SLC26A1 F2 RSPH1 SESTD1 LMNB1 TTC17 SPDYE8 ULBP2 VPS13D OR52B2 ZNF436 JAK3 DHDH ZNF583 PCGF3 SLC6A12 WDR93 POLR2C TNFRSF18 SCFD2 TMEM176A HP GRIN2C NR2C1 PIK3C2A H3C12 RHAG MAGEA3 VDAC2 ZNF107 MMP28 SPATA4 IL17RB MELK TSPAN33 VAX2 NEUROG3 ZRSR2 LSMEM2 SYNRG RBM6 SMARCE1 ZCCHC17 TRIM4 ZW10 ZNF488 FRMPD1 QSOX2 YTHDF1 SYNM P2RX3 WDR4 SAMD7 TRPC1 KCNMB2 GAS2 PRP4K TTC21B LAD1 USP39 OR51E1 SIGLEC10 UBXN2A PSAT1 PVRIG UNK UFD1 PTPN3 PRMT6 THOC1 WFDC12 DNAI1 NCF1 STRADB SNAP25 SHF ZNF682 UBAP2L PAK1IP1 PSD KRT35 FNDC5 TMEM178A ZDHHC5 UBXN2B TAF3 SPATA22 AFG2A RSPO3 NUAK2 SHPK USP37 VEGFA NINL JSRP1 TMEM86A SLC26A8 TGFB3 RBSN MYO1G GPR35 WDR33 PCBD1 RBBP4 TNFRSF4 ZNF227 NSMF PIK3CG TUSC2 NDUFB8 TNKS OR6C4 TCTN2 DDTL SCGB3A2 ZNF674 HNRNPH3 HOXD8 TMEM42 SIGLEC16 S100A1 YWHAG GPR162 SYN3 ZNF667 STMN2 OLR1 OR5W2 ZNF581 ZNF141 TFCP2 SPRR3 RAB2B SLC22A5 MC5R ZNF480 PYGB MAGEB4 ITGAE PPL PSMD5 UBE3D PRAMEF22 ZNF493 POMK XCL1 PMPCB SOBP SMYD3 ZNF391 GBP7 NEMF SLC28A3 ZNF561 MID1IP1 TPD52 SOS1 MAF RPS25 SLC38A5 WAPL SMNDC1 SOX14 S100A16 RAD50 UNC5B ZCCHC8 ZNF699 TMEM107 WBP4 FAM89A WDR5 ZNF790 KISS1R TFAP2C ZBTB6 UGT1A3 NDUFB9 RNF130 PGLYRP4 NLRP12 DYNLT4 ZNF205 ZNF76 BRD10 WT1 MYO1C SLC25A3 LRRIQ4 MMUT SCAPER PLEKHD1 CYP2D6 TXNDC11 SLC5A4 TMCC2 SNRNP200

Column: srep13413-s1.xls-Table_S2-Unnamed_23
Caption: Supplementary Tables S1-S5
Genes (177): PRKAA1 ZSWIM4 VPS45 XRN2 ZCCHC13 SULT1A2 ZC3H6 SMU1 TNFRSF25 TRIM16 HHEX RPS27A ZBTB49 VWA5B2 TBCE HABP2 STMN4 SHOC2 RALGAPA1 PCYT2 KCNT1 HUNK TSTD1 TNRC6B OR52R1 ZNF780B RANBP9 PRSS1 USP2 CENPU USP47 LGALS2 RNF2 SLC7A6 ZNF506 PRDM15 ZNF772 TAOK1 TRHDE VWA5B1 SBK1 S100A8 OSBP2 XRN1 TBC1D20 MAGEA6 ZXDA TMEM232 NAV1 MKI67 SRSF11 FETUB ITGAX RHOXF2B SLC3A1 SLC51B POLR2K ZNF804B WDR74 RNF170 WHAMM ZNF485 DDT SLITRK5 TRIM33 NME8 NYX USP33 TECPR2 ZNF644 NCKAP5 CERS3 LAG3 THRSP TRIM36 SETD3 XRCC1 H4C1 PALM2AKAP2 ZNF346 NCF4 XCL2 NDUFS3 THAP10 GCDH SLC5A6 TAGAP YEATS2 SFTA2 QTRT2 ZNF808 SPAST PRG3 OSBPL3 ZNF25 IGFBP1 TAS2R4 POTEG HTN1 SPIN2A TCF12 OR6K3 SPRY3 ZNF230 TOMM40L ZMYND19 PIK3R5 VIPAS39 NOXO1 HNRNPDL REEP2 MAP4K5 SHMT1 ZNF177 SLC25A30 SLC28A1 RBL2 GUCY2C UBL7 SLC25A44 SIGLEC9 OR9K2 UBE2NL CYP2D7 STX11 SEPSECS PYROXD1 TMEM61 PGM3 TMEM231 TRMT6 MGAM SELL ZNF75A TMEM176B UGT2A1 TOP2B ZNF727 SYNPO2 ZNF491 VAMP1 NRGN ZC3HAV1L EFHB GK3 XKRX ZNF596 EPPIN LSMEM1 TCP1 ZNF845 OR6M1 RBPMS2 FBXO27 ZNF397 UMODL1 RANBP6 TMPRSS2 RHD PTPN6 PILRA WARS2 PKP1 CASTOR2 ZNF12 SHOX2 ROBO3 KRT38 ZIK1 C6orf118 TSLP SIK3 SRY TCL1A ZNF446 NDUFS8 SLC5A5

Column: srep13413-s1.xls-Table_S2-Unnamed_24
Caption: Supplementary Tables S1-S5
Genes (156): SLC10A5 TREML2 YLPM1 PPDPFL SULT4A1 TTBK2 SFTPB ZNF81 ZNF182 ZNF782 TMEM91 MAP3K15 PHGR1 SLC30A9 LILRA4 TNFRSF13B ZNF622 HNRNPLL ZNF598 SPANXB1 TCP10L POLR3G PNISR SF3B1 PLPP5 SUOX MDN1 OR5AS1 SRP72 PRDX2 SPG11 LY6D H4C2 BUD23 ZNF830 COXFA4L2 SLC27A3 SLC25A23 PFN3 UGT2B7 CABP2 ZNF789 ZNF143 TGFBRAP1 TSGA10 PCDHAC2 UXS1 ZNF501 ZBTB41 ZNF749 TBC1D9B NTM SCRG1 ZNF138 IVNS1ABP UQCRFS1 TLE1 STXBP1 TRMT61B RAC2 KRT39 SLC37A4 TRPM4 ZNF236 GDF1 PPP3CA REEP1 TUG1 ZNF136 RNF222 HEPH SIT1 FOXJ1 IGFBPL1 MAFA SPNS3 YY1AP1 S100A9 RBM12B PCSK6 ZNF496 YARS2 TMEM80 PDXP UNC80 PTPMT1 FZD4 PARVG CFAP206 WDR53 SLC47A1 EBP ZNF234 MME VAT1L PMF1 TAAR5 PLD3 ZNF676 THADA TULP1 MAGEA8 TAS2R5 ZNF683 RPE ITGB2 ITIH3 TM2D2 STMN3 TSNAXIP1 SASS6 GK URAD VPS54 SSX1 RPS29 TRIM29 TBC1D12 CYP4A22 TGM3 TRPM5 WDR35 NCAPG HTN3 GC UBE4A RFXAP TDRD9 NID1 STAT5B NEIL3 RNASE11 WDR27 RBBP5 UBE2C PIK3R6 ZNF547 TMPRSS7 ZNF333 ZCCHC4 RETN PDE1A SH2B2 GRHPR PURA WBP1 TRPV4 VCL SOCS6 USP34 STS MTREX YES1 ZBTB24 PCDHGA7 SLC35G2

Column: srep13413-s1.xls-Table_S2-Unnamed_25
Caption: Supplementary Tables S1-S5
Genes (129): TXN PPP2R2C TAS2R14 SLC26A4 TRPM1 ZNF507 POLR2H INPP5J CYP4F11 SLC39A9 SUCNR1 STX16 UBXN10 RNF38 LIMD2 TTC4 SLC25A11 TGFBR3 VPREB3 SRFBP1 PLSCR2 NOX4 RPS2 ZNF571 PKIB ZNF235 ZNF223 TMBIM6 RNASE12 SFTPC ZIC3 NPTX2 ZNF793 DNAI4 NEK2 PCGF2 ITM2C MBL2 MYBPC2 H4C9 GLOD5 ZMYM1 TMED6 RGS19 PTGDR TNPO2 KCNA3 SYCP2 NPR2 PCSK9 LYNX1 PHYH SLAMF1 MTARC1 UBR1 CACNA1S ZNF510 LRRC10B SMC5 TBXAS1 NDST3 ZNF805 NDC80 PTAFR XPA GDPD5 PLCB2 TBX19 ZNF814 THRAP3 WDR25 SMTN MAGEA9B PRIM2 ZNF184 GSTA1 TNS2 SLC39A5 OR7G1 USP1 KLHDC7A ZNF90 GLS2 TEX2 TWIST1 USP48 YTHDF3 PURG OR7A10 WDR48 MGA TDRD3 PTPRN2 ZMYM2 PLEK RXFP2 ZBTB11 C7orf57 TTC21A F10 SHISA4 PDPN TAGLN SIKE1 ZNF398 HP1BP3 ZNFX1 RFESD TTC36 ZSCAN1 RELN ZNF142 SCLT1 RGPD4 SVOP SSX5 ZNF14 GYS1 PGPEP1 TRUB1 KRT71 LBP USP29 WSCD1 CDY1 UBXN7 TSPAN9 SCEL TMEM40

Column: srep13413-s1.xls-Table_S2-Unnamed_26
Caption: Supplementary Tables S1-S5
Genes (112): RNASE9 TEAD4 PNMA2 GFRAL CACNG1 RPS6KB2 U2SURP CFAP92 SLAMF6 PLS1 ZNF626 OR52E2 WDR91 OR7C2 TLX2 SLC38A4 TUT4 RNF166 KRT73 TLE6 RPS7 TTC38 ZNF665 SLC25A40 TAS2R20 PIGO NIPSNAP3B ZNF134 TPI1 MYF5 VPS13B ODAD4 NUSAP1 XRCC5 HGD THRB SLC5A8 GLRX KBTBD12 ZSCAN30 ZNF91 MORN5 SIGLEC14 ZKSCAN7 RGPD6 ZNF280A PTPN22 TEAD3 RXFP4 QRFP SSX2IP CGB1 ZNF836 H4C13 RPS4Y2 MTTP TIRAP RASGRF1 LPO PTH1R ZNF580 STON1-GTF2A1L VPS35 SIRPD ZNF24 MAPK6 SERF1A RAB11FIP1 PTCRA SPINK5 ZNF239 YTHDC2 PRAMEF18 RTL4 RSBN1 LILRB3 IFT74 VPS13C TAAR6 VPS8 RNF181 SMC6 IYD SFTPD CYP7A1 NUF2 PCSK5 ZNF189 ZNF462 OR2T10 UGT3A1 SLC30A6 TFAM YOD1 TRPS1 ZNF546 TXNIP PRAP1 CFAP77 UNKL ZNF654 ITPKA ZNF100 VPS39 TTR KMT2C ZNF563 UBIAD1 LY9 GLT1D1 ZDHHC15 NELL1

Column: srep13413-s1.xls-Table_S2-Unnamed_27
Caption: Supplementary Tables S1-S5
Genes (104): SOX3 UNC5CL KAT6A SLC30A5 SOD1 PPP4R3B ZBTB35 PKDCC THOC2 SLC30A3 GPAM KBTBD13 SLC11A1 ZSCAN32 RELT ZSCAN10 PTH ROS1 LPA TTC9B ZNF670 RTKN2 CRACD MYH6 POLQ ZSCAN25 PNMA8A SLC41A2 TMTC3 SNRNP25 ZNF260 PAGE2B ZSCAN9 KRT74 SASH3 UGT1A6 SLC19A1 SLC45A3 CAMK2A ZNF169 TBC1D19 TOMM7 MAN2B1 ZNF70 LRRN2 TGFB1I1 RDH11 HPR ZNF492 TAS2R31 TRIM32 PACC1 OIP5 LRRTM1 ONECUT2 PPP1R14D SP140 HPD CLRN1 RAB19 TAF5 RAB11FIP3 ZNF630 NRK NME9 TRIP10 H2AC21 ZSCAN26 ZNF251 MS4A8 F7 KCNK16 TSPAN2 ZBTB20 PDE1B PRDM14 UVRAG PTPRD TMOD2 CFAP65 INPP5F MDM4 ZNF862 SAMHD1 NSD3 OR8K1 ZNF616 SNX13 ZFR TXN2 ZKSCAN2 FTCD XRCC6 ZBTB37 VEGFC SIGLEC5 SKP1 ZNF264 ZFAT OTUB2 LDLRAD1 SBSN GPHRB SENP2

Column: srep13413-s1.xls-Table_S2-Unnamed_28
Caption: Supplementary Tables S1-S5
Genes (87): ODAD1 MYOG PRR11 PBK MPO LRG1 SRP14 S100Z SLC7A2 TTC9 SPRYD4 ZNF439 USP22 SLC24A4 FAABTP ZNF266 CLTRN ZNF708 RIDA GCKR GPD1 VIP ZNF248 ZNF304 KRT8 HPX TMF1 N4BP2 TCERG1 SPAG11A SIGLEC7 ST6GALNAC4 SCN1A KRT81 CNBD1 SP8 TMTC1 ZNF503 ZC3H11A ZKSCAN1 ZSCAN22 ELOB TIGIT TAF2 CIMAP1B ZNF675 KDM1B ZNF681 MARCO RNF152 GAMT ZDHHC19 RHBDL1 KLHL40 LARP7 PRKN SLC35F5 HIBCH SENP6 SIPA1 CAPN3 MMP9 CFAP251 WDR86 UQCRC1 PDE6G ARHGEF26 PAGE2 SPATA6 SLC6A3 ZNF619 TTC14 TRNT1 ZNF268 ST3GAL1 ZNF732 PRELID2 H3C14 SEPHS1 PLG STAM2 PERP ZNF585A MAK PDE3B SDR9C7 ZBTB38

Column: srep13413-s1.xls-Table_S2-Unnamed_29
Caption: Supplementary Tables S1-S5
Genes (84): MYCBPAP SLC10A2 DRC7 TNPO1 SAMSN1 ZNF543 CRYGA GJB1 HRG SENP7 KCNA7 STEAP1 PCDHB1 ZNF701 ZNF302 SPAG11B TOPBP1 NFX1 SLC5A3 LIPG KRT82 SYT14 SPATC1 LRRCC1 MRC1 PRM1 ZNF286A ZNF800 NKAIN3 PLK1 NSUN6 LACTB2 TMEM53 THAP2 USP42 ZDBF2 NBPF15 RAD54L PLXNB1 SLC4A10 LGALS4 CASQ1 RLN1 PRR18 KMO TRPM3 ZNF662 ZNF518A PXDN PSCA ZNF23 USP6NL SYT15 ZNF415 TEX14 ZNF738 TTLL8 PEX19 SFTPA1 TMTC4 RNF183 ZBTB40 TIMM17B SGSM1 SIRPB1 PLAAT5 MYOZ3 ZNF621 MIOX TMEM163 PLD4 ZNF585B STAG2 WDR87 SPAG4 TTPA TRIO PGLYRP3 SNX20 TSN GYS2 ZC3H13 ZNF337 H3C13

Column: srep13413-s1.xls-Table_S2-Unnamed_30
Caption: Supplementary Tables S1-S5
Genes (77): TRAF6 NIPBL PRM2 SIRPB2 SGO1 RTBDN ZNF624 CFAP58 SREK1 ZFX TEX11 ZNF623 POLR1F MYO1F SRI GLYCTK VSIG10L TOM1L1 TTC33 KRT83 NEURL1 LSM14A SLC12A7 RSPH9 ZNF454 ZNF292 VHL ZNF85 HMHB1 CRYGB SCP2 PRH1 SUMO3 ZNF345 SFTPA2 RAB33A TFRC SH3D19 STK10 SSC4D ZNF317 UQCR11 IRX6 RLN2 ZNF704 XAGE2 KCNJ11 PKP3 UNC13D SLAMF8 SYTL3 ORM1 STEAP2 TSPO2 SIK2 ZNF549 PRKAB1 TTC13 POC1A SUZ12 ZNF117 TREML1 SLC13A1 ZNF83 WSCD2 ZNHIT6 SLC2A11 ODF1 CEP85 SLC7A1 PLCL1 MUC12 LIPI IL1RAP HAO1 ZRANB3 SPINT3

Column: srep13413-s1.xls-Table_S2-Unnamed_31
Caption: Supplementary Tables S1-S5
Genes (69): RASGRP2 ORM2 SCGB3A1 XCR1 ZNF384 SLC13A3 ZNF280C SPINT4 RAB38 TSPYL1 UPK3B SLC22A25 ZNF518B TRIP11 TAGLN3 NAT8 NKTR ZMAT4 NOL8 ZUP1 SAGE1 KLF14 ZNF502 KMT5B MUC13 OBSCN TNFSF12-TNFSF13 MATR3 PRH2 TLR7 TSPAN32 TOPORS SLA SPARC SLC13A2 ZNF33A UBE2K ZNF354A SLC7A5 NFE2 SLC19A3 ITIH1 ZNF608 TLR8 SHC3 RAD51 SHCBP1 PLEKHG7 TMED8 ZNF93 KRT85 RBMXL3 USP45 KLHL30 TARP CECR2 ZSCAN20 TTF2 PTGER1 CCDC33 SLC35G1 HMGCS2 TMEM132B TGFBI CRYGC RWDD2A GNMT PTGER3 SUPT4H1

Column: srep13413-s1.xls-Table_S2-Unnamed_32
Caption: Supplementary Tables S1-S5
Genes (65): RASA1 SLC16A9 KRT86 GOLT1A TULP3 VWC2 CFAP100 TOP2A UTP23 VPS41 ZNF669 ZNF420 ZNF3 TMSB15A ZNF655 XPO1 ZNF185 SOX5 RNASE8 PAH SLC2A2 TEDDM1 SKA3 PVALB ZNF407 HSD11B1 TRIM41 LBX1 TMEM116 UBA5 ITIH2 TEKT1 UBR7 OSCAR WDFY4 SERPINA10 SPRR1A VAV1 MYO1A TMIGD1 SLC6A11 SLC34A2 PADI2 RIBC2 SEC11C RHOH TMEM25 CHRNA10 OGG1 SLC22A11 CHAMP1 PPP4R3C RAB3A WNT7A LIPE ISG20 ZNF512 TREM1 TM2D1 SVEP1 TLK2 EEF1AKMT2 ZNF486 CSH2 SLC25A19

Column: srep13413-s1.xls-Table_S2-Unnamed_33
Caption: Supplementary Tables S1-S5
Genes (54): SLC22A12 ROPN1L USP8 GPT SERPINA1 RIMBP2 TRPM8 TPX2 WAS WDR11 TSPAN8 SLC46A3 CFAP73 PCK1 SPC25 NOX1 CSHL1 USP16 TUB WAC HSD17B13 PNPLA6 MRO SCAMP5 CLCN1 SLC31A2 SSX4 UTS2R ITIH4 SLC39A8 KRABD5 WASL CATSPERD VPS36 CARMIL2 SRGN ZXDC PCNT ZNF528 ZNF404 METTL4 SLC17A1 TIMP4 WFDC10A PDZD7 OGT SPON2 TBC1D2B SPRR1B ZNF718 ZNF550 KRTAP1-1 RBAK TMEM126B

Column: srep13413-s1.xls-Table_S2-Unnamed_34
Caption: Supplementary Tables S1-S5
Genes (50): ZC3H14 ZNF740 SCML4 RBM26 UGT1A10 PIGR TGIF2LX CCNA1 UNC119B ZNF559 PRAM1 TMEM170B ZBTB44 SLC46A2 NKX6-3 SMR3A MIPOL1 SLC17A3 ZNF551 VCX3A ZNF43 LRRC14B SERPINA3 KRTAP1-3 PPFIA4 HSD17B6 LRP1B XIAP SEMA6D HAAO RSPH4A SCIN PIGL TK1 STK17B TGM5 PCK2 PDZK1IP1 SLC22A13 CMYA5 STAR MSRA TMEM190 SYT17 WFDC13 TRAM1L1 SLC6A1 TMEM14C YTHDC1 LPL

Column: srep13413-s1.xls-Table_S2-Unnamed_35
Caption: Supplementary Tables S1-S5
Genes (46): ZC3H7A LRP8 ZSCAN12 KRTAP1-5 INHBE SNX25 HGFAC ZFYVE16 RBM41 SLCO1B1 SLC1A1 TROAP ZNF529 LRRC3 ZNF451 PRR5L RNPC3 NPB RARA STOML3 SLC13A5 LRRC30 ZNF599 CDHR3 WDR17 SLC22A14 SMR3B CSRP3 VCX3B TMEM154 SCNN1G TMEFF2 UGT8 SLC12A1 UTS2B PPP2R3B CT47A10 KAT7 TSPAN31 TPPP3 NQO2 PCTP ZNF658 TARS1 WFDC8 TIPE2

Column: srep13413-s1.xls-Table_S2-Unnamed_36
Caption: Supplementary Tables S1-S5
Genes (47): ZSCAN23 TTK STATH PMCH TLR2 PGRMC1 ZNF711 KDM8 MESD PTP4A3 TMPRSS13 ZNF660 OCIAD2 SLC2A9 ZNF44 ZP1 KRTAP10-10 CDHR4 SLC1A2 CTNNA3 MAT1A WFDC9 ZNF558 ZFP28 WFDC11 MAPK12 ZNF484 S1PR4 CT47A11 MEST TEKT4 IL27 SHISA3 PTPRH SIRPG SLITRK4 SKIC8 ZNF761 SLC22A6 TSPAN19 XPC TUBA4A NCBP2 AGMO RC3H1 ZNF611 PEPD

Column: srep13413-s1.xls-Table_S2-Unnamed_37
Caption: Supplementary Tables S1-S5
Genes (40): KRTAP10-11 ZNF716 CT47A1 SCN1B VCY TAS1R3 MGAT4C MIP PIPOX CNGA4 CUTC STK32B SLC9A4 ZBED3 PPP1R2C TAS2R10 KLKB1 MB RPL10L SLC39A14 SLC22A8 SLC30A2 RFX7 ZNF791 ZMYM5 ZNF75D ZNF776 PNPLA1 LBX2 TMIGD2 SELPLG TTC29 NUCKS1 TMC5 PMM1 TMEM63B USH1G TUBA1C TLCD4 ZNF566

Column: srep13413-s1.xls-Table_S2-Unnamed_38
Caption: Supplementary Tables S1-S5
Genes (32): TUBA4B LEAP2 CAVIN4 SFXN2 ZNF567 TRAF3IP3 ZC3H7B KRTAP10-12 SLC36A2 RBP5 TESC STAC3 PKLR LCAT VSNL1 SLC34A1 CYB5R1 CT47A2 DCDC2B SIGLEC11 PACRGL ST8SIA5 TMEM72 SATB2 ZNF829 MGLL USP44 TRIM66 UGT1A4 ZNF548 RIF1 TTLL10

Column: srep13413-s1.xls-Table_S2-Unnamed_39
Caption: Supplementary Tables S1-S5
Genes (29): PLA2G12B ZNF98 CT47A6 MTCH1 USH2A TMEM270 ZNF595 KRTAP10-1 SLC4A4 SLC34A3 ZFAND3 MMD SLC15A3 TCAP SCT LECT2 NR0B2 ZAP70 SULT1B1 MYADML2 SLC23A1 STC1 RNF169 PHF6 SLC7A13 LIPC ZNF385B DNAH10 DCAF6

Column: srep13413-s1.xls-Table_S2-Unnamed_40
Caption: Supplementary Tables S1-S5
Genes (27): SLC5A12 KRTAP10-2 SPATA16 SLC23A3 MYF6 PGLYRP2 ZXDB SLC3A2 PNPLA3 PPP1R27 SLC2A6 MRAP XK TMEM182 ZZZ3 CT47A7 SETD2 WDR38 ZBP1 SLC32A1 TMEM213 DNAH12 PNRC2 ZNF638 TSSK4 VWA3B WNK4

Column: srep13413-s1.xls-Table_S2-Unnamed_41
Caption: Supplementary Tables S1-S5
Genes (25): SLC30A8 KRTAP10-3 SPI1 SETD5 PLGLB2 MAMDC4 TMEM52 DAW1 NOL4 WDR49 SLC7A7 SLC47A2 QDPR TCL1B FBP2 UCHL1 CT47A9 POT1 UTF1 MYH13 NXNL1 ZNF721 ZBTB32 ZNF575 DNAI2

Column: srep13413-s1.xls-Table_S2-Unnamed_42
Caption: Supplementary Tables S1-S5
Genes (23): CXorf51A DNAI3 NPNT VPS37D RUNDC3B ZNF766 MYH2 TMOD1 PALMD SLC5A11 ZPBP2 ZMYND10 SLC7A8 FBXO40 PPIL4 CFAP44 KRTAP10-4 SLC5A10 PON3 SMC3 SPNS1 DTHD1 NAT2

Column: srep13413-s1.xls-Table_S2-Unnamed_43
Caption: Supplementary Tables S1-S5
Genes (20): RBP4 DYDC1 SLC6A13 SLC15A1 MASP2 FGF6 STRA6 SMG1 TRIM54 SCAMP1 ZNF474 CYLC1 ZNF773 SPN PLAAT3 KRTAP10-5 SLC9B2 SLC5A2 OR2T33 MYH4

Column: srep13413-s1.xls-Table_S2-Unnamed_44
Caption: Supplementary Tables S1-S5
Genes (21): UPP2 SERPINA11 NPC1L1 FHL3 TRIM72 DYDC2 SON ZNF514 SLC7A9 SS18 PLIN1 TGFB1 KRTAP10-6 OR2T8 CYP11B1 TMT1B TINAG SLC16A13 SLC6A18 MYL1 ZNF84

Column: srep13413-s1.xls-Table_S2-Unnamed_45
Caption: Supplementary Tables S1-S5
Genes (19): DAOA SLC6A19 PLIN4 SLC25A13 TRPV2 KRTAP10-7 ECT2L WEE2 MYO18B SERPINA6 SPEN ZNF841 WDR62 SUPT3H SUCLG1 PAQR9 OR2W3 TM7SF3 MLXIPL

Column: srep13413-s1.xls-Table_S2-Unnamed_46
Caption: Supplementary Tables S1-S5
Genes (17): MYOD1 FSD2 UBASH3B SLC27A2 SYT6 PLXNA4 MPPED1 PBX3 PLGLB2 TMEM174 SERPINC1 TRIM6 EFCAB10 KRTAP10-8 DAZ4 TERF2 TPR

Column: srep13413-s1.xls-Table_S2-Unnamed_47
Caption: Supplementary Tables S1-S5
Genes (17): MST1 MYOZ1 GBX1 UBN2 TPRG1L UNC93B1 PKHD1L1 SIGMAR1 KRTAP10-9 PNPLA2 TCN2 SOAT2 UGT1A9 CLXN PON1 DEFB105A TYW3

Column: srep13413-s1.xls-Table_S2-Unnamed_48
Caption: Supplementary Tables S1-S5
Genes (17): TREH JPH1 KRTAP12-1 TMEM82 VSIG4 TMEM106A ENKUR DEFB106A UPF2 MYPN SLC10A1 VEZF1 XPNPEP2 NR1I3 RAB26 PPARG PPP1R14C

Column: srep13413-s1.xls-Table_S2-Unnamed_49
Caption: Supplementary Tables S1-S5
Genes (16): RDH16 DEFB107A KRTAP12-2 TRIM10 SAXO2 NRAP PPP2R1B OAF KLHL41 WDR89 ZMYND15 RFX4 TMEM132E ZNF318 TIPE1 SLC17A9

Column: srep13413-s1.xls-Table_S2-Unnamed_50
Caption: Supplementary Tables S1-S5
Genes (14): RIMS4 PAGE5 KRTAP12-3 OSBPL6 DEFB108B PRKAR2B TOGARAM2 SLC22A10 TMEM150A SEBOX YY1 KLHL33 TTBK1 ZNF37A

Column: srep13413-s1.xls-Table_S2-Unnamed_51
Caption: Supplementary Tables S1-S5
Genes (14): FAM81B P2RX6 KRTAP17-1 SEC16B UPB1 DEFB109B UGT3A2 ZKSCAN5 SLC38A3 ZSCAN29 PROC RTN4RL2 KLHL34 HACD2

Column: srep13413-s1.xls-Table_S2-Unnamed_52
Caption: Supplementary Tables S1-S5
Genes (11): PTPRS FHAD1 SLC20A2 RARRES2 KRTAP19-1 SPP2 XYLB PAX7 SELENOP LDB3 ZMYM6

Column: srep13413-s1.xls-Table_S2-Unnamed_53
Caption: Supplementary Tables S1-S5
Genes (11): SULT1A1 RETSAT DEFB113 GAS2L2 SLC26A7 REEP6 KRTAP19-3 LMOD2 SERPINA4 PDE4DIP ZNF880

Column: srep13413-s1.xls-Table_S2-Unnamed_54
Caption: Supplementary Tables S1-S5
Genes (10): KRTAP19-5 S100B SERPINA7 PGAM2 SULT1E1 GRIN3B DEFB114 SLC4A5 RGN LMOD3

Column: srep13413-s1.xls-Table_S2-Unnamed_55
Caption: Supplementary Tables S1-S5
Genes (9): KRTAP2-1 SLC1A3 PHKG1 SAA4 SNX22 SERPIND1 H2BC26 DEFB115 TDO2

Column: srep13413-s1.xls-Table_S2-Unnamed_56
Caption: Supplementary Tables S1-S5
Genes (10): SLC17A2 LMNTD1 SLC29A4 ST6GAL2 PITX3 TFR2 LRRC20 SARDH DEFB116 KRTAP2-2

Column: srep13413-s1.xls-Table_S2-Unnamed_57
Caption: Supplementary Tables S1-S5
Genes (9): SNTG2 DEFB121 SERPINF2 SLC22A1 KRTAP2-4 UGT1A5 IL5RA PLA2G4C LRRC39

Column: srep13413-s1.xls-Table_S2-Unnamed_58
Caption: Supplementary Tables S1-S5
Genes (9): PLPP7 TCERG1L KRTAP24-1 MAMSTR KCNRG SLC22A7 SPATA9 VTN SHBG

Column: srep13413-s1.xls-Table_S2-Unnamed_59
Caption: Supplementary Tables S1-S5
Genes (9): DEFB123 TMEM132C MCF2L2 KRTAP26-1 TG KIAA0319 SLC22A9 SHMT2 PRKAG3

Column: srep13413-s1.xls-Table_S2-Unnamed_60
Caption: Supplementary Tables S1-S5
Genes (9): CFAP74 DEFB128 SLC43A1 KRTAP3-2 TPO PYGM MUSTN1 TRARG1 SLC22A3

Column: srep13413-s1.xls-Table_S2-Unnamed_61
Caption: Supplementary Tables S1-S5
Genes (9): MYBPC1 SLC25A18 SLCO1B3 KNCN RAD23A KRTAP4-11 TRIM58 TYRO3 DEFB130A

Column: srep13413-s1.xls-Table_S2-Unnamed_62
Caption: Supplementary Tables S1-S5
Genes (9): SLC27A5 SULT2A1 KRTAP4-12 KNDC1 DEFB135 TRIM61 MYL2 RAPSN VKORC1L1

Column: srep13413-s1.xls-Table_S2-Unnamed_63
Caption: Supplementary Tables S1-S5
Genes (7): DEFB136 MYLK2 SPDYC KRTAP4-1 TSHR TF RPL3L

Column: srep13413-s1.xls-Table_S2-Unnamed_64
Caption: Supplementary Tables S1-S5
Genes (7): TXNL1 MYL11 THPO KRTAP4-2 RTN2 PLPPR3 TM4SF4

Column: srep13413-s1.xls-Table_S2-Unnamed_65
Caption: Supplementary Tables S1-S5
Genes (6): KRTAP4-3 TM4SF5 TM6SF2 MYOM1 RYR1 LRRC18

Column: srep13413-s1.xls-Table_S2-Unnamed_66
Caption: Supplementary Tables S1-S5
Genes (8): DNAJB8 SCN4A TPPP2 MYOT TMEM86B KRTAP4-4 UST LRRC46

Column: srep13413-s1.xls-Table_S2-Unnamed_67
Caption: Supplementary Tables S1-S5
Genes (7): NEB ZNF114 SEMA6C VKORC1 KRTAP4-5 DRD3 TMPRSS6

Column: srep13413-s1.xls-Table_S2-Unnamed_68
Caption: Supplementary Tables S1-S5
Genes (7): TMPRSS9 DUX4 MOBP NT5C1A KRTAP4-7 SH3BGR ZGPAT

Column: srep13413-s1.xls-Table_S2-Unnamed_69
Caption: Supplementary Tables S1-S5
Genes (6): OPN5 PCYT1B KRTAP4-8 TUBE1 SIRT2 DYTN

Column: srep13413-s1.xls-Table_S2-Unnamed_70
Caption: Supplementary Tables S1-S5
Genes (6): FAM24A SLC8A3 KRTAP4-9 PRSS12 UGT2B15 PDLIM3

Column: srep13413-s1.xls-Table_S2-Unnamed_71
Caption: Supplementary Tables S1-S5
Genes (5): KRTAP5-10 SMPX UGT2B4 PGPEP1L RHEBL1

Column: srep13413-s1.xls-Table_S2-Unnamed_72
Caption: Supplementary Tables S1-S5
Genes (5): PKIA KRTAP5-11 RP1 UROC1 SMTNL1

Column: srep13413-s1.xls-Table_S2-Unnamed_73
Caption: Supplementary Tables S1-S5
Genes (6): RSPH10B2 SMYD1 FAM47B KRTAP5-1 VWCE POPDC3

Column: srep13413-s1.xls-Table_S2-Unnamed_75
Caption: Supplementary Tables S1-S5
Genes (5): PPP1R3C SPAG6 SRPK3 GABRR3 KRTAP5-3

Column: srep13413-s1.xls-Table_S2-Unnamed_76
Caption: Supplementary Tables S1-S5
Genes (5): SPATA18 SYNPO2L GAGE12F RBM20 KRTAP5-4

Column: srep13413-s1.xls-Table_S2-Unnamed_77
Caption: Supplementary Tables S1-S5
Genes (5): RBM24 KRTAP5-5 GAGE13 TMEM38A SPATS1

Column: srep13413-s1.xls-Table_S2-Unnamed_78
Caption: Supplementary Tables S1-S5
Genes (5): SLN KRTAP5-6 TMOD4 GAGE2B DRC5

Column: srep13413-s1.xls-Table_S2-Unnamed_79
Caption: Supplementary Tables S1-S5
Genes (5): GAGE2C TEKT2 TNNC2 SYPL2 KRTAP5-7

Column: srep13413-s1.xls-Table_S2-Unnamed_80
Caption: Supplementary Tables S1-S5
Genes (5): TRIM69 TNNI2 GAGE2E KRTAP5-8 TEKT3

Column: srep13413-s1.xls-Table_S2-Unnamed_81
Caption: Supplementary Tables S1-S5
Genes (5): KRTAP7-1 GK2 TTN TMEM151B TNNT3

Column: srep13413-s1.xls-Table_S2-Unnamed_82
Caption: Supplementary Tables S1-S5
Genes (5): GML TRDN TXLNB KRTAP8-1 TMEM212

Column: srep13413-s1.xls-Table_S2-Unnamed_84
Caption: Supplementary Tables S1-S5
Genes (5): KRTAP9-4 TUBA8 CFAP52 USP13 GOLGA8F

Column: srep13413-s1.xls-Table_S2-Unnamed_85
Caption: Supplementary Tables S1-S5
Genes (5): KRTAP9-8 CFAP57 UNC45B GOT1L1 VGLL2

Column: srep13413.nxml--Symbol
Caption: have been reported to be associated with lung cancer or other lung diseases (see **Table 3**)  List of lung disease-associated genes in CLUSTER1520SFTPA2SFTPA1ROS1ABCA3AQP4HHIPSLC34A2IL6R
Genes (8): SLC34A2 ROS1 IL6R ABCA3 HHIP SFTPA1 AQP4 SFTPA2
